Paper: PMC4730338
Source: Rummagene, which extracts columns of genes from supplementary tables. Genes are given as human symbols even where the study used another organism, and not in the table's order.

Column: ijms-17-00096.nxml--Antibody
Caption: transferred onto polyvinylidene difluoride membranes. The membranes were then hybridized with diluted polyclonal antibodies (**Table 2**)  Antibodies used in Western blottingSHBGBAXBCL2CASP3CYP11A1TSPOCLDN11TJP1FLAGTFLHRHSD3BSTARPRL7D1
Genes (10): BAX BCL2 CASP3 CLDN11 CYP11A1 SHBG STAR TF TJP1 TSPO
